Paper: PMC8771003 (part 2 of 2)
Source: Rummagene, which extracts columns of genes from supplementary tables. Genes are given as human symbols even where the study used another organism, and not in the table's order.

Column: JBM4-6-e10572-s005.xlsx-Subset_with_Gene_names-Unnamed_1
Caption: Click here for additional data file
Genes (323): ABCA3 ABCA8 ABCC3 ABITRAM ACOT7 ADM ADPRM ADRB2 AHNAK AHR ALDH1A1 AMY2B ANKFN1 ANKRD1 ANKRD16 ANKS6 ANXA4 APLF APOOL APPL2 ARGLU1 ARSG ASPNAT ATP10A BAIAP2L1 BCL6 BIRC3 BRI3 BRWD1 C12orf75 C17orf113 C22orf39 CAPN2 CCDC80 CCDC88C CCL2 CCN1 CCN2 CCNI CDC37L1 CDC42EP2 CEBPD CHMP1B CITED4 CLIC4 CNDP2 CNTNAP3 CNTNAP3B CPPED1 CXCL3 CXCL8 CYP51A1 CYSTM1 DCN DCUN1D3 DDIT4 DENND3 DEPP1 DHCR24 DHRS3 DIAPH2 DKK1 DMGDH DNAJB9 DNASE2 DUSP1 DUSP5 DYNC1LI1 EBP EDEM2 EEF2K EFNA3 EFNB1 EIF2D EIF3E EIF4A2 ELK4 ELL2 EMP1 ENDOD1 EPRS1 ERG28 ERRFI1 ESYT2 ETS2 FAAH FABP4 FADS1 FADS2 FAM117B FAM220A FAM43A FAM89A FBLN1 FBN2 FBXO45 FDFT1 FHIP2A FJX1 FKBP5 FLVCR1 FOXC1 FOXC2 FOXL1 FRAT1 FRAT2 FRG1 FRZB FSTL3 FTH1 FUT4 FZD4 GABARAPL1 GALNT10 GARRE1 GAS6 GASK1A GLCCI1 GLUL GNAQ GPC4 GPR157 GPR27 GSTM4 H1-0 HECA HMGA2 HMOX1 HOMER2 HOMEZ HS6ST3 HSPB2 HSPB3 ICAM1 ICE2 IL17D INAFM2 IPO7 IQGAP1 IRS2 ITGA1 ITGA5 ITGA9 JPH2 KBTBD6 KBTBD7 KCNC4 KCNK15 KCTD12 KDELR3 KLF9 KLHL35 KLHL38 KMT2E KPNA4 KRT4 LACTB2 LAMA1 LAMP2 LRFN4 MAP3K1 MAPKAPK2 MB21D2 MBNL1 MERTK MFGE8 MGST1 MIOS MKNK2 MMP15 MOCOS MT-ND4 MT-ND4L MT1E MT1M MT1X MT2A MTERF2 MYH13 MYO1E MYOF NADSYN1 NAMPT NAV2 NDRG1 NEFL NEGR1 NFKBIA NIFK NIT2 NMRK1 NOPCHAP1 NR2F1 NT5DC3 NUDT11 NUFIP2 NYAP1 OGT ORAI3 OSER1 OTUD1 OVGP1 PANK3 PCDH9 PCID2 PDCD5 PDE7B PDK4 PER1 PGRMC2 PIK3CA PIWIL4 PLCB4 PLIN2 PLPP3 PLPP6 PMAIP1 POLG2 PPP1R15A PPP1R3C PPP1R3D PPP1R3E PPP2CB PPP2R2D PTGER2 PTX3 PYGB RASL11B RFK RGCC RGS2 RHOBTB3 RMND5A RNF115 RNF141 ROCK1 RPS24 RSL24D1 S1PR2 SAMTOR SAT1 SCARB2 SCD SDHAF4 SEC63 SELENOS SERINC3 SERP1 SERPINA3 SERPINE1 SGPL1 SH3RF1 SHROOM3 SLC17A5 SLC19A1 SLC19A2 SLC22A15 SLC25A37 SLC25A6 SLC35F2 SLC66A3 SLCO2A1 SLFN5 SMIM10 SMIM10L1 SNAPC1 SOCS1 SOD2 SOS1 SOS2 SOWAHC SP100 SPIDR SPRY2 SQLE SRP19 ST3GAL1 STC2 STEAP1B STS SYCP2L SYNDIG1L TAF1D TEAD1 TENT5B THBS1 TIGD1 TIGD7 TM4SF1 TMEM120B TMEM123 TMEM170B TMEM192 TMEM242 TMEM33 TMEM35B TMEM47 TNFAIP3 TRAPPC11 TRIM44 TSC22D1 TSC22D3 TWIST2 USP9Y UST VMAC VSIR WIPI1 XYLT1 ZBTB16 ZC3HAV1L ZCCHC2 ZFAND5 ZFP36 ZFP36L2 ZNF264 ZNF354B ZNF496 ZNF678 ZNF699 ZNF8 ZXDA ZXDB

Column: JBM4-6-e10572-s005.xlsx-Subset_with_Gene_names-Unnamed_4
Caption: Click here for additional data file
Genes (314): ABCC1 ACAA2 ADAM19 ADAMTS1 ADAMTS2 ADCY8 ADRA2A AIG1 ALX4 ANGPTL2 ANTXR1 APLN ARSI ASF1B ASS1 AURKA BAMBI BDKRB1 BMP6 BMP7 BORCS8 BRD3OS BRPF3 BST2 C21orf58 C2CD2 C4orf46 CALHM5 CAMK2N1 CASTOR2 CCDC194 CCDC34 CCKAR CD44 CDCA5 CDH6 CDKN2C CETN2 CFAP206 CFH CH25H CHD5 CHI3L1 CLDN4 CLEC2B CLIC2 CNPY4 COL14A1 COL16A1 COL3A1 CREB3L1 CRLF1 CROT CSF1 CTDSP2 CXCL12 CYGB CYP1B1 CYP24A1 DCAF15 DCHS1 DCTN3 DFFA DKK2 DLX2 DLX3 DLX4 DPYSL3 DRAXIN DUSP6 EEIG2 EGR1 EIF2B2 EMILIN1 ENPP1 EPAS1 EPHB3 EPN1 FAM20C FEN1 FGF18 FGF9 FITM2 FOXF1 FZD1 FZD8 G0S2 GABRE GABRQ GATA6 GBP2 GBP4 GLI3 GNAO1 GPR153 GPR37 GPR75 GPRIN1 GRK5 GTF2F2 H1-1 H1-2 H1-3 H1-4 H1-5 H1-6 H2AC11 H2AC12 H2AC13 H2AC14 H2AC15 H2AC16 H2AC17 H2AC20 H2AC21 H2AC25 H2AC4 H2AC6 H2AC8 H2AX H2AZ2 H2BC10 H2BC11 H2BC13 H2BC14 H2BC15 H2BC17 H2BC21 H2BC26 H2BC3 H2BC4 H2BC6 H2BC7 H2BC8 H2BC9 H3C1 H3C10 H3C11 H3C12 H3C13 H3C14 H3C15 H3C2 H3C3 H3C4 H3C6 H3C7 H3C8 H4C1 H4C11 H4C12 H4C13 H4C14 H4C15 H4C2 H4C3 H4C4 H4C5 H4C6 H4C8 H4C9 HAS2 HELLS HES1 HGF HIRIP3 HMGN2 HOXA4 HOXB13 HSP90AB1 HSPA1A HSPA1B HSPA2 HTRA1 ID2 ID4 IER5L IFI30 IGFBP5 INHBE IRF9 ISG15 ITGB3 JUN KCTD1 KIF11 KIF20A KIFC3 KLF17 KLHL25 KRT14 KRT15 KRT16 KRT19 LANCL2 LOXL2 LRP11 LRRC10B LRRC38 LRRN4CL LRRTM2 MAP1A MAPK8IP1 MARCKS MCM5 MEX3B MGARP MICAL3 MICALL2 MMP16 MMP3 MMRN2 MNS1 MRPS18B MSTN MSX1 MXD3 MYBPH MYO5B NECTIN1 NOTUM NPTX2 NR1D1 NSD2 NTF3 NTN1 NTSR1 OAF OLFML2B PARVA PCDHB14 PCDHB15 PDGFRA PDLIM7 PF4V1 PGAM1 PHLDB1 PITX1 PKNOX2 PLAAT4 PLK1 POLE4 PPIL2 PRAC1 PTGS2 QRFP QSOX1 RAD54L RBM14 RBPMS RDH10 RFC3 RING1 ROM1 RPS20 RSAD2 RTP4 SAMD11 SAMD5 SEMA3A SERINC2 SERPINH1 SFRP2 SH3TC2 SHB SHISA3 SIGLEC15 SLC14A1 SLC5A3 SMIM3 SNAI1 SNAI2 SNRNP25 SOCS3 SORL1 SOX9 SPAAR SPAG5 SPIN4 SPOCK1 SPSB1 SYNJ2 TAF9B TCF21 TENT5A TENT5C TFAP2C THBD TIMP1 TIMP3 TMEM119 TMEM158 TMEM201 TMEM74 TMT1B TNFAIP6 TNFRSF11B TREX2 TRIB2 TRPV6 TSEN54 TSHZ3 TUBA1B TXNDC17 UBE2C UBTD1 ULBP3 UNG VEGFC VXN XRCC1 ZCCHC24 ZIC1 ZNF804A

Column: JBM4-6-e10572-s005.xlsx-Subset_with_Gene_names-Unnamed_7
Caption: Click here for additional data file
Genes (736): AARS1 AATF ABCA3 ABTB2 ACBD3 ACKR3 ACOT7 ADAM20 ADH5 ADM ADPRM ADRB2 AFG3L2 AHNAK AKAP8 AKR1E2 AKT1 ALCAM ALDH1A1 ALG2 ALX3 AMPH ANKFN1 ANKRD1 ANKRD16 ANKRD9 ANP32B ANXA2R AOPEP ARFGAP1 ARFIP2 ARG2 ARGLU1 ARHGEF5 ARIH1 ARMCX1 ARSG ASPNAT ATF3 ATG4B ATM ATP10A ATP13A1 ATXN1L B2M BAIAP2L1 BAMBI BCL6 BHMT BIRC3 BLOC1S3 BLZF1 BNIP3 BOP1 BORCS6 BRF2 BRI3 BRIX1 BTBD2 BTG1 BYSL C10orf88 C12orf75 C15orf61 C1orf115 C8orf82 C9orf72 CAMLG CAMSAP1 CAPN2 CAPRIN1 CARD10 CBX8 CCDC191 CCDC28A CCDC59 CCDC6 CCDC80 CCDC86 CCDC88C CCL2 CCN1 CCN2 CCN3 CCNA2 CCND2 CCNL2 CCSAP CD55 CDC37L1 CDC42EP1 CDC42EP2 CDCA4 CDCA5 CDT1 CEBPD CEBPZ CENPV CEP57 CEP95 CFAP58 CHD2 CHMP1B CIRSR CITED2 CITED4 CLDN1 CLK1 CLK4 CLPTM1L CNTNAP3B COL4A2 COMTD1 COTL1 COX10 CPAP CPNE7 CPPED1 CREB3 CRTAP CS CSMD3 CSPG4 CTH CTSC CTU1 CUTC CXCL10 CXCL3 CXCL8 CYP51A1 CYSTM1 DCN DCUN1D2 DCUN1D3 DCUN1D4 DDIT4 DDRGK1 DDX10 DENND3 DEPP1 DGKI DHCR24 DHPS DHRS13 DHRS3 DIAPH2 DIXDC1 DKK1 DLG5 DLST DMGDH DNAJB12 DNAJB2 DNAJB9 DNAJC1 DNAJC16 DNASE2 DRG1 DUSP1 DUSP5 DYNC1LI1 E2F1 EBP EEF1A1 EEF1A2 EEF1AKMT4 EEF1G EEF2 EEF2K EFNA3 EHD4 EIF1 EIF1B EIF3H EIF4A2 EIF4EBP1 ELL2 EN2 ENDOD1 ENO2 ENSA EPRS1 ERCC6L2 ERG28 ERRFI1 ERVMER34-1 ESYT2 ETS2 EXOC8 EXOSC5 EXT1 F3 FAAH FADS1 FADS2 FAM117B FAM174C FAM180A FAM43A FAM50A FAM78B FANCG FARSA FAU FBLN1 FBXO30 FBXO45 FBXO46 FBXO8 FBXW5 FDFT1 FDX2 FEM1A FHIP2A FHIP2B FJX1 FKBP5 FLCN FOXC1 FOXC2 FOXF2 FOXL1 FOXO1 FOXO3 FOXQ1 FOXRED1 FRAT2 FRG1 FRZB FSTL3 FTH1 FUT4 FYRD1 GABARAPL1 GALM GALNT15 GALNT9 GARRE1 GAS6 GASK1A GBE1 GCC1 GCN1 GCNT3 GEMIN4 GET4 GFER GIMAP2 GLCCI1 GLUL GNAI3 GNB1L GNB2 GOLGA3 GOSR2 GPC4 GPR107 GPRC5A GRPEL2 GSTM4 GTF2H4 GTPBP2 H1-0 H1-10 H1-2 H1-3 H1-4 H2AC25 HADHA HAPLN3 HASPIN HEATR1 HEATR6 HEBP1 HECA HEY1 HGH1 HGS HLA-A HM13 HMGA2 HMOX1 HMX1 HNRNPDL HNRNPLL HOMER2 HPDL HRCT1 HS6ST3 HSPA9 HSPB2 HSPB3 ICAM1 ID3 IFIH1 IFIT2 IFRD2 IL17D INF2 ING2 INHBE IPO7 IQGAP1 IRAK2 IRF2BP1 IRS1 IRS2 ISL2 ITGA5 ITPRIP JPH2 JUNB KCNC4 KCNG1 KCNJ14 KCNK15 KCNMA1 KCTD21 KCTD7 KCTD9 KDSR KHDC4 KHDRBS1 KLF13 KLF15 KLF16 KLF2 KLF9 KLHL35 KLHL38 KPNA4 KXD1 LAMA1 LARP1B LIMA1 LMBR1L LRRC3 LRSAM1 LSM11 LTBR LVRN MAP3K1 MAPK11 MAPK8IP3 MAPKAPK2 MB21D2 MED10 MED26 MERTK MEX3C MFGE8 MIEF2 MIOS MMP14 MMP15 MMS19 MPHOSPH10 MRM1 MRPL12 MRPL38 MRPL41 MRPL46 MRPL54 MRPS21 MRPS26 MRPS30 MSC MSL3 MT-CO2 MT-CYB MT-ND4 MT-ND4L MT-ND5 MT-ND6 MT1A MT1E MT1M MT1X MT2A MTCL2 MTERF2 MTFP1 MUC13 MUC5B MYDGF MYH13 MYL6 MYO1E NAMPT NAT10 NAV2 NAXE NBEAL1 NDRG1 NDUFAF2 NDUFS2 NDUFS7 NECTIN2 NEFL NEGR1 NELFB NFKBIA NFKBIE NFX1 NHEJ1 NIFK NOA1 NOCT NOL12 NOMO2 NOMO3 NOP53 NOPCHAP1 NPAS2 NPDC1 NPHP3 NPIPA3 NPIPB5 NPM3 NQO2 NR1H2 NT5DC3 NXPH3 OGDH OGFR OGT OR2W3 ORAI1 OSBP OSER1 OTUD1 OVGP1 OXA1L PARD6B PATL1 PCBP1 PCID2 PCNX3 PDCD5 PDE7B PDK4 PER1 PES1 PFKL PGM1 PHC3 PHIP PHKA2 PI4K2A PID1 PIM3 PIWIL4 PKN3 PLCB4 PLCG2 PLEKHF2 PLIN2 PLP2 PLPP3 PMAIP1 PNP POLG2 POLI POLR1C POLR1D POLR2C POLR3A POLR3D POLR3E POP7 PPIL4 PPP1R15A PPP1R15B PPP1R3D PPP1R3E PPP2R2D PPP2R3B PRDM12 PRDX6 PREP PRKAR1A PRKRIP1 PRPF31 PRPS1 PRPSAP1 PRR7 PRRG1 PRXL2C PSMG3 PTGS2 PTPN9 PTS PTX3 PUM3 PVR PWP2 PXDC1 PYGB RAB11B RAB11FIP5 RAB14 RAB1A RAB20 RAB3GAP2 RAB3IP RABGAP1L RABGGTB RACK1 RAD50 RALGPS1 RANGAP1 RAPGEF3 RASL11B RBBP6 RBM43 RBM5 RGCC RGS2 RGS9 RHOA RHOB RIPK4 RNF113A RNF115 RNF215 RPA4 RPIA RPL10A RPL12 RPL18A RPL23 RPL28 RPL3 RPL4 RPL7A RPP25 RPS12 RPS18 RPS2 RPS24 RPS28 RPS6 RRAS RRP9 RSAD1 RSAD2 RSL1D1 RSL24D1 RUVBL2 RYBP S1PR2 SAT1 SCARB1 SCD SDE2 SDHAF1 SELENOO SELENOS SEMA4D SEPTIN8 SERPINA3 SERPINB5 SERPINE1 SF3A1 SF3A2 SFXN4 SH3RF1 SHANK3 SHPK SHROOM3 SIAH2 SIRT1 SKIL SLC12A7 SLC17A5 SLC19A2 SLC22A15 SLC25A28 SLC25A37 SLC25A5 SLC2A4RG SLC35F2 SLC6A15 SLC9D1 SLCO2A1 SLFN5 SMAD4 SMIM11 SMPD4 SMYD5 SNAPC1 SND1 SNIP1 SNRPA SOCS1 SOD2 SOWAHC SPEN SPIDR SPRY2 SPRYD3 SPTY2D1 SQLE SQSTM1 SRM SRP9 SRPRB SRSF3 STARD13 STC2 STEAP1B STK4 STS STXBP5 SUCLG2 SUSD6 SYNDIG1L TAB1 TADA1 TAF1D TANGO6 TBC1D3E TBC1D9 TBL3 TBX19 TBX2 TEAD3 TENT5B TESK1 TFAP4 THAP11 THRAP3 TICAM1 TIGD5 TIGD6 TIMM29 TIMM44 TLNRD1 TM4SF1 TMED1 TMEM109 TMEM120B TMEM186 TMEM223 TMEM256 TMEM265 TMEM47 TMEM60 TMEM81 TNFAIP3 TNFRSF10A TNFRSF12A TNPO2 TPCN1 TPRN TRAPPC11 TRIM9 TRMT61A TSC22D1 TSC22D3 TSR1 TTLL12 TWF2 TWIST2 TYK2 UAP1L1 UBALD2 UBC UBE2C UBE2D3 UBIAD1 UBL4A UBQLN1 UQCRC2 URB1 USP48 UST VAT1 VMAC VPS4A VPS53 VSIR VWA8 WASF2 WASL WDR33 WDR43 WDR55 WEE1 WHRN WIPI1 WTIP WWP2 XAB2 XPO1 XYLT1 YBX2 YJU2 YRDC ZBTB16 ZBTB6 ZC3HAV1 ZCCHC2 ZCCHC7 ZDHHC18 ZDHHC8 ZFAND5 ZFP28 ZFP36 ZFP36L2 ZFPL1 ZHX1-C8orf76 ZNF212 ZNF22 ZNF296 ZNF354B ZNF367 ZNF496 ZNF503 ZNF579 ZNF581 ZNF593 ZNF598 ZNF622 ZNF653 ZNF678 ZNF696 ZNF699 ZNF706 ZNF775 ZNF90 ZNRF1 ZXDA ZXDB ZXDC

Column: JBM4-6-e10572-s005.xlsx-Subset_with_Gene_names-Unnamed_10
Caption: Click here for additional data file
Genes (671): AARS1 ABCC1 ABHD16B ABTB1 ACOT11 ACTRT3 ADAM19 ADAMTS2 ADAMTS3 ADAMTS4 ADGRL4 ADRA2A AGT AIG1 AKAP5 AKT2 ALDH3A1 ALG6 ALPK2 ALX4 ANAPC15 ANGPTL2 ANTXR1 AOPEP APLN ARHGEF28 ARRDC4 ARSI ASF1B ASS1 ATG3 ATP2A2 ATP5IF1 AURKA B3GALT6 B4GALNT3 B4GAT1 BBS1 BCAR3 BCCIP BCL2 BCL2L13 BCL7C BMP6 BMP7 BMS1 BORCS7 BORCS8 BRCC3 BRD3OS BRD8 BRI3BP BRINP1 BST2 C17orf75 C1QL3 C1orf162 C1orf74 C21orf58 C2CD2 C2orf68 C3orf62 C5orf24 C5orf46 C5orf63 C8orf48 CABIN1 CABLES2 CACNB3 CALHM5 CALM2 CAMK2N1 CASKIN2 CASTOR2 CBLN3 CCDC18 CCDC194 CCDC34 CCDC39 CCDC8 CCDC85C CCDC87 CCDC89 CCKAR CD248 CD44 CD70 CDH6 CDKN2C CENPP CETN2 CFAP206 CFAP44 CFH CH25H CHD1L CHD5 CHD6 CHI3L1 CHIC2 CHML CILP CISD2 CLBA1 CLDN4 CLEC2B CLIC2 CNPY4 COA5 COG4 COL14A1 COL15A1 COL17A1 COL1A2 COL3A1 COL5A2 COMMD4 COX11 CPE CREB3L1 CRELD2 CRIP1 CROT CSF1 CSKMT CSNK2A2 CST3 CSTF2 CSTF3 CTDSP2 CXCL12 CXXC5 CYGB CYP24A1 CYS1 DBN1 DCHS1 DDIT4L DEPDC1 DFFA DIO3 DKK2 DLX2 DLX3 DNAAF10 DNAJA1 DNAJC16 DNHD1 DOLK DPF3 DPYD DPYSL2 DPYSL3 DRAXIN DTD2 DTNB DTX4 DUSP6 DYNLL2 DYNLT3 ECPAS EGR1 EID1 EIF4EBP2 ELAC1 ELL ELOVL4 EMILIN1 EML3 ENPP1 EPAS1 EPB41L4B EPG5 EPHA4 EPHB3 EPHX1 EPN1 EPN3 ERV3-1 ETFDH EWSR1 EXOSC6 F8 FAABTP FABP4 FABP5 FAM20C FAM229B FAM78A FBN1 FEN1 FEZ1 FGF18 FGF9 FITM2 FLG FNDC3A FPGT FSTL1 FUNDC1 FZD1 FZD2 FZD8 G0S2 GABRE GABRQ GALNT1 GAS1 GAS2L1 GAS2L3 GBP2 GDF11 GFOD2 GGPS1 GJA1 GLI3 GNAO1 GPALPP1 GPR153 GPR37 GPRIN1 GRK5 GTF2F2 GTF3C6 H1-1 H1-6 H2AC11 H2AC12 H2AC13 H2AC14 H2AC15 H2AC16 H2AC17 H2AC4 H2AC8 H2AX H2AZ2 H2BC10 H2BC12 H2BC14 H2BC3 H2BC4 H2BC6 H2BC7 H2BC8 H2BC9 H3C1 H3C10 H3C11 H3C12 H3C2 H3C3 H3C4 H3C6 H3C7 H3C8 H4C1 H4C11 H4C12 H4C13 H4C14 H4C15 H4C2 H4C3 H4C4 H4C5 H4C6 H4C8 H4C9 HAPSTR1 HAS2 HBEGF HCFC2 HEATR5A HELLS HES1 HEXIM1 HGF HMGB1 HOXA11 HOXB13 HOXC8 HOXD3 HPX HS6ST1 HSP90AB1 HSPA1A HSPA1B HSPA2 HSPA6 HSPE1 HTRA1 ICE2 ID4 IDH2 IDNK IER5L IFI16 IFI30 IFI44L IFNA1 IFNA13 IFNE IFT70A IGFBP5 INHBB INTS5 INTU ISCA1 ITGB3 ITM2B JUN KAZALD1 KCMF1 KCNE4 KCNJ2 KCNK6 KCNS2 KCTD12 KCTD2 KIAA0319L KIAA1755 KIF20A KIFC3 KLF17 KLHL22 KPNA2 KRT15 KRT16 KRT19 KRT32 LANCL2 LAPTM4B LARP6 LAYN LBHD1 LCMT2 LEPROTL1 LETM2 LHFPL2 LIN52 LIN7C LLGL2 LPXN LRP11 LRRC10B LRRC38 LRRC57 LRRC66 LRRN4CL LRRTM2 LTBP2 LUM LURAP1L MAB21L1 MAF MAP10 MAP1A MAP3K13 MAPK8IP1 MARCHF5 MARCKS MASP1 MBLAC2 MC1R MEIS1 MELK MESD MEX3A MFN1 MFSD11 MGARP MGAT2 MIB2 MICAL3 MICALL2 MIMS2 MLLT11 MMP16 MMP3 MMRN2 MOK MORN1 MPDZ MPEG1 MPV17 MRPL13 MRPL35 MRPL40 MRPL57 MRPS6 MSRB2 MSTN MSX1 MT-CO3 MT-ND3 MTCP1 MTHFSD MXD4 MXRA8 MYBPH MYO10 MYO18A MYO5B N4BP2L2 NAA16 NANOS1 NBPF1 NCAM2 NCOA2 NDN NDP NDST1 NDUFB1 NDUFV2 NECTIN1 NGRN NKX1-2 NKX3-2 NOL9 NOTUM NPLOC4 NPTX2 NR3C1 NRBP1 NRBP2 NSD2 NTAQ1 NTN1 NTSR1 NUDT3 NUFIP2 NUP37 NVL NYNRIN OAF OLFML2B OPA3 OPRD1 PAN3 PAQR8 PARD6G PARVA PARVG PCBD2 PCDHB10 PCDHB14 PCDHB15 PCDHB16 PCDHB2 PCNX4 PDGFRA PDK3 PDS5A PDZD8 PEX14 PFN2 PGBD5 PIGM PIK3R1 PITX1 PKDREJ PKNOX2 PLAAT4 PLAUR PLCD3 PLXDC1 PLXNA3 PNPLA3 POLR2J POLR3H PPIL2 PPP2CA PRAC2 PRCD PRDM2 PRICKLE4 PRMT6 PRPF3 PRR7 PTGER2 PTGER4 PTPN4 PXMP2 PYROXD2 QRFP QSOX1 RAB39A RAB7B RAB9B RABGAP1 RABL6 RAPGEF6 RBM14 RBM8A RBMX RBPJ RDH10 REEP3 REEP5 REP15 RGS5 RIMBP3 RMND5B RNF213 RNFT1 ROM1 RPAP2 RPGRIP1L RPP30 RPS20 RTL5 RUNX1 RXFP4 S100A4 SAMD11 SAMD15 SAMD5 SAMHD1 SAYSD1 SBK2 SCAF11 SCD5 SCUBE1 SEMA3A SERINC2 SERPINH1 SERTAD1 SETD1A SETD5 SFPQ SFRP2 SFT2D2 SH3TC2 SHB SHISA2 SHISA3 SIGLEC15 SIM2 SIRT4 SIX1 SLC14A1 SLC25A20 SLC2A12 SLC33A1 SLC35B3 SLC36A1 SLC51B SLC5A3 SLITRK6 SLPI SMIM3 SNAI2 SNRNP70 SORL1 SOX11 SOX2 SOX9 SP100 SPAAR SPATA31H1 SPC25 SPCS3 SPG7 SPOCK1 SPON2 SPRYD4 SPTBN1 SRP19 SSH1 SSTR2 ST3GAL2 ST7L STING1 STMN1 STMP1 SYNJ2BP SYNM SYP SYS1 TAF9B TBC1D19 TBCB TCF21 TCTA TEDDM1 TENT5C TFAP2C THBD THEM4 THY1 TIMP3 TLL2 TMEM119 TMEM158 TMEM201 TMEM38A TMEM74 TMOD3 TMSB15A TMT1B TNFRSF10D TNFRSF11B TNFRSF25 TNPO1 TNS1 TNS3 TRABD2A TRAM1L1 TREX2 TRIB2 TRIL TRIM66 TRPV6 TSPYL1 TSPYL4 TTC33 TUBB3 TXNDC17 TXNDC9 TYRP1 UBA2 UBB UBE2S UBE2V2 UBLCP1 UBXN2A UCHL3 ULBP3 UNC5B UROS UTP6 VIRMA VWA5A VXN WDR27 WIF1 WNK2 WNT2B XK XXYLT1 YIPF4 YPEL4 YY2 ZC3H4 ZCCHC24 ZFAND2A ZFP41 ZFX ZIC1 ZMIZ1 ZNF132 ZNF157 ZNF365 ZNF425 ZNF451 ZNF519 ZNF547 ZNF584 ZNF585B ZNF587B ZNF596 ZNF608 ZNF618 ZNF628 ZNF703 ZNF709 ZNF786 ZNF804A ZNF839 ZSCAN22
